Source: Rummagene, which extracts columns of genes from supplementary tables. Genes are given as human symbols even where the study used another organism, and not in the table's order.

Genes (6): AOPEP, CTDP1, MEGF10, SAG, SPOCK1, TMEM37
Column: 1753-6561-3-S7-S51.nxml--Nearest_gene_s_and_location

Paper: PMC2795951
